Paper: PMC4569569
Gene lists read by software from the paper's tables and supplementary files (Rummagene). Names were converted to human gene symbols, whatever the organism studied; row order is not kept.

Column: pone.0137830.s002.docx-0-Gene; pone.0137830.s001.docx-0-Gene1
Caption: outlined in Table 1 and a more thorough list by group is given in **S2 Table**  The number of animals by breed and sex within each group for flunixin meglumine, fenbendazole and the control used in the final analysis.(DOCX)  Click here for additional data file
Genes (8): ACTB SULT1A1 CYP1A2 TBP RPL4 CYP2E1 HPRT1 ABCB1
